Source: Rummagene, which extracts columns of genes from supplementary tables. Genes are given as human symbols even where the study used another organism, and not in the table's order.

Genes (14): ARF4, ARHGDIA, ARHGEF12, CD164, ELL2, MAPK1IP1L, NUFIP2, PPM1A, PRKAR1A, RAB10, RAB2A, RNF152, RTN4, SPPL2A
Column: main.nxml--Gene; mmc2.docx-0-Gene

Genes (33): AIF1L, ALAS1, AP1G1, ARHGDIA, ARPC1A, BZW1, CDH6, CNOT1, DAP, EFCAB14, G3BP2, HCAR3, HNRNPAB, HPRT1, ID1, KLF3, KPNA6, LITAF, MALL, NFKB2, NR3C1, PEA15, PSME3, RAB7A, RANBP6, RNF11, SLC2A1, SLC37A3, SNAI1, STK40, TIMM23, TMBIM1, YWHAB
Column: mmc3.docx-0-Gene

Paper: PMC6446228
